Paper: PMC12470851
Gene lists read by software from the paper's tables and supplementary files (Rummagene). Names were converted to human gene symbols, whatever the organism studied; row order is not kept.

Column: insects-16-00898.nxml-Table_1-Sample_ID
Genes (10): C3 C7 C2 C9 C5 CD1A CD4 C4A C6 SLC25A5
